Source: Rummagene, which extracts columns of genes from supplementary tables. Genes are given as human symbols even where the study used another organism, and not in the table's order.

Genes (208): RIPOR2 LYRM7 NR3C2 SERINC1 SGTB KCNJ11 SYBU HDDC2 RIT2 CDC40 SSTR2 LMO7 DTNB MCTP1 MAPT MAPK10 DHCR24 BRI3BP TSPYL4 ZBTB4 FKBP1B NDUFAF1 CABYR SPIN2B DEXI STOX1 ANAPC15 IGIP MADD PEA15 SDHAF4 VIPR1 RUNDC3B CDIP1 ZBTB18 FRMPD4 MZT1 AJAP1 SGSM2 REEP5 SENP5 NAP1L5 SIK3 PHYHD1 TMEM59L MSRB2 EIF4A2 CDKN2D NRXN1 NDRG2 GPR158 AQP11 NDUFAB1 AKR1C1 PPM1L HPRT1 MAP9 FAM169A C14orf132 AP2B1 GPM6A NCS1 RPL13 TUBB2A CLIP3 SNRPN DISP2 AKTIP SLC1A4 TAMALIN SLC6A1 CRLF1 NDUFA5 GRM1 PLCL2 NDUFV1 SLC2A4 PSMD7 FSTL5 SEMA4F KNDC1 EPB41L1 RGS12 ZNF358 RAPGEF2 CD47 CACNA1G RAI2 UGP2 INSYN1 GABBR2 WNT5B TPI1 MXRA7 CNRIP1 MARF1 GABARAPL2 REX1BD TMEM245 CMTM4 RIPPLY2 GAP43 ATP6V0B TCEAL7 PAQR9 C16orf89 RABIF NAP1L3 MAP6D1 MYH11 HOMER2 RPP25 CTNNA2 SSBP4 RASL10A SDCBP2 ACSL6 ADCY2 PRPS1 TUBB4B COX7B ASNS SLC25A27 ECSIT ABLIM3 PLCB1 STAC2 ERBB4 MKX PINK1 ANXA7 LDLRAD4 TCF25 TTLL11 SRGAP3 BCAS3 VSX1 FAM133A UBXN6 KCNAB2 TSPYL1 GDF10 C1QL3 TRPC1 ADAM22 CDC42SE2 ATP2B1 CAMK2N1 CHGB KLHL29 JCAD PPP3CA ARNT2 SNURF TCEA2 NSF CRY2 ABHD16A CSTPP1 SLC1A2 TRIM17 ATRN MICOS10 COPS4 SLC22A6 CCNL2 ARPP21 ASGR1 SRARP TSPAN7 PPM1K PLK2 YWHAG SPHK2 ALDOC FAM131B TOM1L2 ERICH3 PCDH7 HTR7 ETNPPL TSPAN5 CTNND2 DMRTC1 SSTR1 MAST4 PDE8B YPEL3 NDUFC2 TUBA1B YWHAZ CNTNAP1 CAMK2G CACNB3 ATG9A PPP2R5B UBE2B HRAS ATP1A4 CAB39L JADE1 GREM2 WASF3 CACNG2 CPLX1 MAT2B RNF150 EEIG2
Column: oncotarget-07-69991-s002.xlsx-工作表1-AKR1C1
Caption: the risk score was an independent prognostic factor (P = 0.007; P = 0.015) (**Supplementary Table S2**)

Genes (441): IER2 ERCC8 CAPRIN1 STX2 CCDC80 USP36 H3C3 FAM114A1 H2BC26 RAB42 TEAD1 CENPM POLH SPAG9 CSNK1A1 RBL2 CDK2 ARHGEF10L EEF1A1 COL6A1 TMEM106B TBCK PLK1 CPM PNPT1 WDR49 IGF2BP2 HOXC13 ACAD8 H2BC17 ADAMTS6 INPPL1 KIF20A MCCC2 MTHFD2 IL17RD ABHD4 KPNA2 STARD9 HOXA3 CENPA MYBL1 PHKB VWA1 MTM1 SPAG5 CENPN ATOSA SELL LLPH ISG20 SZT2 IVNS1ABP UTP20 IRF2BP2 IKBKB E2F7 INVS HDAC4 PDLIM5 PCDH7 ATP13A5 CPS1 TK1 ZSCAN9 PIGL MRGBP PIM1 GJC1 SNX18 PIK3R3 CKAP2L EXOSC8 TUBA1C VEPH1 FZD5 ZNF302 BRD7 NEDD9 STAG2 GTSE1 KCTD20 H2BC21 JMJD1C CDC23 ANKRD22 TRAF3IP2 WDR62 NMB ABCC3 BCL6 SCYL2 ZNF578 CNOT6 ARHGEF6 CCNB1 EN1 LARS1 GAB1 NANP TIGD1 OSGEPL1 NEDD4 TIGIT HMOX1 CCL2 MARVELD3 OFD1 EIF3E ANKZF1 TTC32 S100A9 AP3B1 TDP1 DLG5 PARPBP QRSL1 CENPO H2BC3 H2AC14 EEF1D DDX39A TPR PNISR IGLL1 RNF180 GSC MAGOHB DARS1 INTS12 PAN3 ZNF518A SNCAIP INPP5B KIF14 ANTXR1 TMEM45A KCTD3 PPFIA1 WASF2 H2AC20 CASP2 CD82 TLR8 TWSG1 LMNB2 PRKX PGAP1 ASCC3 SLC44A1 PTN ITGB8 CD72 RCOR3 MCAM SNX7 SERPINA5 VEGFA IFIT3 JAML ZNF862 M6PR UBE2C YIF1A ZNF446 BORA ORC6 ASXL1 XRN1 ORC1 CTSV SHCBP1 CD276 NIN NBPF15 RACGAP1 PDE3A TACC3 TNFAIP6 ID4 RECK TSPAN6 ICAM1 TMPO CA3 CHEK1 H2AC15 H2AC11 MND1 FMNL3 C6orf118 CTSC NPM1 DNMT3B BCL3 KCTD18 CCL18 MTFR1 PHF8 UAP1L1 SAA1 CHD9 NR3C1 HASPIN TNFAIP8 BAZ2B LTBP3 CKS2 SYTL4 SP110 NRM CCDC146 CEP135 POLR2D NAE1 FPR3 OGFRL1 HOXD10 RHNO1 UNC5CL FAIM NRP1 BTN3A3 ARAP1 DDX46 GAS2L3 LILRB2 PHTF2 H2AC7 TBC1D31 IMPDH2 MASTL BTN3A1 CDCA5 HOXC10 RPS15A PRC1 HMG20B CCDC150 PDIA5 BBX ANKFY1 KIF4A CKS1B SLC30A7 PLBD1 LFNG ATF3 CTBP2 FANCA CDCA8 CC2D2A AHR SLC7A6OS TOR1AIP1 NOL10 HNRNPC CBR4 H2AC17 HROB VPS13B EFNA1 USP3 NOTCH2 ZNF507 ERCC6L AHCTF1 PRKD3 TIGD6 PAG1 JAM3 RAD54B NEK1 RPF1 JAK1 PAXBP1 GABPB1 LARP7 DDR1 FAABTP TET2 PTTG1IP MYO9B TASOR SPATA9 NEK2 TYMS MALT1 DIMT1 CD163 CALML4 H2BC14 TRIM24 PARD3B CATSPER1 SDC1 DISP1 IFI30 MKLN1 ZNF500 GINS4 PGF POLR3E STON1 BST1 PABPC1 TTC28 COL1A1 TXNIP CA12 BUB1 CENPU IGFBP2 PLAC8 FANCI SRP72 PRR14 LIPT1 IFI44L PAICS PMS1 PTTG2 PAX3 SLC12A4 BTN3A2 LRATD2 DRAXIN JADE1 ASPM BIRC5 FBLIM1 N4BP2L2 ZBED3 PIF1 TSR1 C4orf33 HNRNPA1L2 MKI67 HOXB2 HBP1 NCAPG TDG F2R CDCA2 ADAM8 BRCA1 ANKHD1 SGO2 CFP PGM3 MIF4GD FKBP15 CALCRL KCTD10 ZBTB20 HOXC9 RRM2 IKBIP TCF12 H2BC11 H2BC9 MAP3K20 CEP55 MIS18A SPG11 H3-3B PARD3 MFAP3 AEN RAF1 H2BC13 ERMARD PLAT TCF7 NIPBL H2BC5 PLAUR H2AC21 NDC1 CTDSP1 AURKA KRCC1 HAT1 SLC25A13 H2BC15 ENKD1 CCDC9B ZNF692 COL6A2 LITAF HNMT MPHOSPH9 AR LIX1L SOCS3 PTTG1 H2AC19 TUBB6 CDCA4 ETNK1 BTF3 DIAPH3 EBF1 H1-5 RPS19 H2AC25 TIMELESS MMP19 UBA7 CREB5 WDR5B FBXO30 EIF2A C1QTNF5 LYZ SUSD2 MCM4 PHTF1 SOX2 PDE7A NDC80 TMEM165 WDR81 CDYL SNRNP70 KIF23 AIMP1 STK17B PIK3CA FUBP3 MSR1 RO60 ZNF22 GINS1 BOC RAD54L SBF2 COL8A1 PYROXD1 C2orf68 BMP2
Column: oncotarget-07-69991-s002.xlsx-工作表1-AHCTF1
Caption: the risk score was an independent prognostic factor (P = 0.007; P = 0.015) (**Supplementary Table S2**)

Paper: PMC5342529
